Paper: PMC12329069
Gene lists read by software from the paper's tables and supplementary files (Rummagene). Names were converted to human gene symbols, whatever the organism studied; row order is not kept.

Column: Table1.docx-1-Gene
Genes (8): CCL17 CCL2 CCL5 CXCL10 GAPDH IL13 IL4 IL6
